Gene lists read by software from the paper's tables and supplementary files (Rummagene). Names were converted to human gene symbols, whatever the organism studied; row order is not kept.

Genes (7): SNX17 HPRT1 SDHA ARF1 PGK1 PPIA UBB
Column: JCMM-25-8047-s001.docx-3-Gene
Caption: The experimental design is summarized in Figure **S1**  Supplementary Material  Click here for additional data file

Paper: PMC8358858
